Paper: PMC4369814
Gene lists read by software from the paper's tables and supplementary files (Rummagene). Names were converted to human gene symbols, whatever the organism studied; row order is not kept.

Column: jcmm0019-0566.nxml--miRNA
Caption: development and function as well as haematopoiesis (Fig.1C). Within this, the software analysis identified **2**  Top two associated network functions generated by using Ingenuity Pathway AnalysismiR-638BAMBIBMPR2CTNNB1CYR61HIPK3MICAMYLIPPKD2TNFVEZTWNT3AWNT5AZBTB7AmiR-543-3p/miR-543*/miR-543EGFREIF2C2FOSIRS1NR0B2
Genes (18): AGO2, BAMBI, BMPR2, CCN1, CTNNB1, EGFR, FOS, HIPK3, IRS1, MICA, MYLIP, NR0B2, PKD2, TNF, VEZT, WNT3A, WNT5A, ZBTB7A
